Paper: PMC6514096
Gene lists read by software from the paper's tables and supplementary files (Rummagene). Names were converted to human gene symbols, whatever the organism studied; row order is not kept.

Column: DataSheet_1.docx-3-Supplementary_Table_4_List_of_primer_sequences_used_for_real_time_polymerase_chain_reaction_analysis_F_Forward_R_Reverse
Caption: designed using the online real-time polymerase chain reaction (PCR) tool from IDT DNA (www.idtdna.com/scitools/Applications/RealTimePCR/). **Supplementary Table S4**  Click here for additional data file
Genes (12): HPRT1 PINK1 MFN2 HIF1A SIRT1 SOD2 MTOR CREB1 AKT1 PTEN UCP2 SIRT3
